Paper: PMC9405851
Gene lists read by software from the paper's tables and supplementary files (Rummagene). Names were converted to human gene symbols, whatever the organism studied; row order is not kept.

Column: cancers-14-03948.nxml--Chemokine
Caption: play a crucial role in the pathogenesis of CRC, and GC, as shown in **Table 3**  Chemokines in the tumor microenvironmentIL-6WNT5aPGK1IL-21Gal-1POSTNCXCL12CXCL8CXCL1CXCL5CXCL7CXCL9, CXCL10CXCL11CXCL16
Genes (10): CXCL16, PPBP, CXCL8, PGK1, CXCL5, CXCL1, POSTN, CXCL11, IL6, CXCL12
